Source: Rummagene, which extracts columns of genes from supplementary tables. Genes are given as human symbols even where the study used another organism, and not in the table's order.

Genes (255): ABO, ADGRA2, ADRA1A, ADRA2A, ADRB1, AJM1, ALDH1A3, ALX4, ANKRD18A, ANKRD30BL, ANKRD33B, ANKRD9, ATOH1, AVP, BARX1, BCL2L11, BIN1, BNC1, C1QL3, CBLN1, CBS, CCDC184, CDC42EP1, CDH3, CDX2, CEBPA, CELSR3, CHAT, CHRD, CIDEA, CLDN7, CNTFR, COL24A1, COL6A2, CPEB1, CPEB3, CRIP2, CRYBA2, CRYBG1, CXXC5, CYP26A1, CYP26B1, CYP26C1, DBX1, DCHS2, DLX1, DLX3, DLX4, DLX6, DMRTA2, DNAJB6, DUS1L, EFNA1, EIF4E3, ELANE, ELAVL3, EME2, EOMES, EPS8L2, ESRP2, ESYT3, EVA1B, FAT4, FBLN7, FBN2, FBXL16, FERD3L, FEZF2, FGF19, FGF3, FGF4, FLNC, FOXB2, FOXD4L1, FOXE1, FOXF2, FOXG1, FOXI2, FOXL1, FOXL2, FRAT1, FSTL3, FZD10, FZD2, FZD7, GAL, GATA6, GDF7, GGN, GPER1, GPR135, GPR27, GPT, GSC, GSX2, GTF2I, H2AC16, HAND2, HCN2, HELT, HMGA1, HMX2, HMX3, HNF1B, HNRNPH1, HOXA5, HOXA9, HOXB4, HOXC10, HOXC12, HOXC5, HOXD3, HOXD4, HOXD9, HS3ST3A1, HS3ST3B1, HSF4, HSPA2, HSPB6, IFNL4, IGF2BP3, IRF2BP2, IRX1, IRX2, IRX3, IRX5, ISLR2, ITPRIPL2, JAG2, JMJD8, KCNC3, KCNG3, KCNH3, KCNK4, KCNQ3, KDM2A, KLF11, KLHL17, LBX1, LHX2, LHX9, LIMD2, LMX1A, LVRN, MAFB, MDFI, MRPS34, MRPS6, MTA3, MUC6, MYO15B, MYO1C, MYOD1, NETO1, NEUROG3, NKX2-1, NKX2-3, NKX2-5, NKX3-2, NKX6-2, NME3, NOTUM, NPY, NR1H2, NR2E1, NR5A1, NRN1, NSD1, NTN1, NTRK1, OLIG2, OLIG3, OTP, PAX3, PAX7, PAX9, PCDHGC3, PDE4A, PDGFRA, PGGHG, PHOX2A, PHOX2B, POU3F3, POU4F3, PPP1R3G, PRDM12, PRDM14, PRDM16, PROB1, PRR18, PRR23B, PRRX2, PTF1A, PTMA, PTTG1IP, RAB11FIP4, RASD1, RAX, RGPD8, RHOB, RIPK4, RPL10A, RPL36, RPP25, RTKN, RUNX3, SALL1, SARM1, SEMA4B, SETX, SFMBT2, SHC2, SHISA8, SHISA9, SHOX2, SIM2, SIX2, SIX3, SKI, SLC18A3, SLC5A3, SOWAHC, SOX21, SOX7, SP5, SPMAP1, STIP1, STK3, TBX1, TBX5, TBXT, THBD, TMEM200B, TRIM71, TSPEAR, UAP1L1, UBALD1, UCN, VAX2, VPS9D1, VTN, VWCE, WDR81, WDR97, WNT3A, WNT6, ZAR1, ZCCHC14, ZFP36L2, ZNF276, ZNF569, ZNF570, ZNF580, ZNF597, ZNF703
Column: 40478_2025_2173_MOESM10_ESM.xlsx-Overlap-all-samples-Unnamed_7

Genes (442): ABO, ACTR6, ADAMTS5, ADCY8, ADCYAP1, ADGRA2, ADRA1A, ADRA2A, ADRA2C, ADRB1, AHNAK, AJM1, ALCAM, ALDH1A2, ALDH1A3, ALX1, ALX4, AMER2, AMIGO2, ANKRD18A, ANKRD30BL, ANKRD33B, ANKRD63, ANKRD9, AP5B1, ASCL1, ATOH1, BAHCC1, BARHL2, BARX1, BASP1, BCL2L11, BEND4, BHLHE23, BIN1, BMP7, BRINP1, C1QL3, CA10, CABLES1, CARHSP1, CBLN1, CBLN2, CBLN4, CBS, CCBE1, CCDC85C, CDC42EP1, CDH2, CDH3, CDX2, CEBPA, CELSR3, CFAP99, CGB7, CGB8, CHAT, CHRM3, CHSY3, CIDEA, CLDN7, CLIC6, CNTFR, CNTN4, COL24A1, CPEB3, CPNE7, CRIP2, CRYBA2, CRYBG1, CYP26A1, DACH1, DBX1, DCHS2, DKK2, DLX1, DLX2, DLX3, DLX4, DLX5, DLX6, DMRT2, DMRT3, DMRTA2, DNAJB6, DOK6, DPP10, DPP6, DSC3, DUS1L, EBF3, EDIL3, EFNA1, EFNA5, EGR3, EIF4E3, ELANE, ELAVL2, ELAVL3, EME2, EMX2, EN2, EOMES, EPHA4, EPHA5, EPHA7, EPS8L2, ERBB4, ESRP1, ESRP2, ESYT3, EVA1B, EVA1C, EYA4, FAM43A, FAT4, FBLN7, FBN2, FBXL16, FERD3L, FEZF1, FEZF2, FGF12, FGF19, FLI1, FLNC, FLRT2, FLT1, FOXA2, FOXB1, FOXB2, FOXD4L1, FOXE1, FOXF2, FOXG1, FOXI2, FOXL1, FOXP2, FOXQ1, FRAT1, FSTL3, FZD10, FZD2, FZD5, FZD7, GABRA2, GABRB2, GAD2, GALNT17, GALR1, GALR2, GATA4, GATA5, GATA6, GBX2, GDF7, GFRA1, GGN, GLUL, GPER1, GPR158, GPR27, GPT, GREM1, GRIA2, GRM7, GSC, GSX1, GSX2, H2AC16, HAND2, HAS2, HCN2, HELT, HES2, HES5, HHIP, HIC1, HMGA1, HMX2, HMX3, HNF1B, HNRNPH1, HOXA1, HOXA5, HOXA9, HOXC5, HOXD9, HRAS, HS3ST1, HS3ST3A1, HS3ST3B1, HSF4, HSPA2, HSPB6, HTR1A, ICAM5, ID4, INHBB, IRX1, IRX2, IRX3, IRX5, ISL2, ISLR2, ITPRIPL2, JMJD8, JUN, KCNA1, KCNC3, KCNG3, KCNH3, KCNJ3, KCNK4, KCNN2, KCNQ5, KCTD1, KCTD8, KDM2A, KLF12, KLHL17, LBX1, LHX6, LHX9, LIMD2, LMF1, LMX1B, LRAT, LRATD1, LRRC4, LRRN1, LRRTM1, LVRN, LYPD1, MAFB, MARCKS, MDFI, MED12L, MEGF8, MEOX2, MKX, MLNR, MRPS34, MSC, MTA3, MUC6, MYO15B, MYO1C, MYOD1, MYPOP, NAAA, NALF1, NECTIN3, NEFL, NEFM, NETO1, NEUROG3, NKX2-1, NKX2-2, NKX2-3, NKX2-4, NKX2-5, NKX2-6, NKX2-8, NKX3-2, NKX6-1, NKX6-2, NME3, NOL4, NPAS2, NPBWR1, NR1H2, NR2E1, NR2F2, NR5A1, NR5A2, NRG3, NRN1, NSD1, NTF3, NTN1, NTRK3, NXNL2, NXPH1, OLIG2, OLIG3, ONECUT1, ONECUT2, OTP, PATZ1, PAX1, PAX3, PAX9, PCDH10, PCDH17, PCDH7, PCDH8, PCED1B, PCSK2, PDE10A, PDE4A, PDX1, PDZRN4, PENK, PGGHG, PHOX2A, PHOX2B, PIEZO2, PITX2, PNMA2, POFUT2, POU3F3, POU4F2, POU4F3, PPM1N, PPP1R3G, PRDM12, PRDM14, PRDM16, PROB1, PROM1, PRR18, PRRX2, PTF1A, PTGER4, PTMA, PTPRN2, PTTG1IP, RAB11FIP3, RAB11FIP4, RASD1, RASSF10, RAX, RHEB, RHOB, RIPK4, RPL36, RPP25, RTKN, RUNX3, SALL1, SALL3, SARM1, SATB1, SEMA4B, SETX, SFMBT2, SFRP1, SHC2, SHISA2, SHISA3, SHISA6, SHISA9, SIM1, SIM2, SIX2, SIX3, SIX4, SKI, SKOR2, SLC18A3, SLC1A4, SLC35D3, SLC38A1, SLC6A15, SLIT2, SLITRK1, SLITRK3, SLITRK5, SNAP25, SOWAHC, SOX1, SOX11, SOX14, SOX17, SOX18, SOX2, SOX6, SOX7, SOX9, SP5, SP8, SP9, SPMAP1, SSBP2, SSTR1, ST8SIA3, STK3, STK32C, SV2C, SYT10, TAC1, TBX1, TBX18, TBX20, TBXT, TCERG1L, TENM4, TENT5A, THBD, TLX2, TMEFF2, TMEM121B, TMEM132C, TMEM132D, TMEM200B, TOX, TP73, TPBG, TRHDE, TRIL, TRIM67, TRIM71, TSPEAR, TWIST2, UAP1L1, UCN, UNC5C, UTF1, VAX1, VAX2, VPS9D1, VSNL1, VSX1, VTN, VWC2, WDR97, WNT11, WNT3A, XKR4, ZAR1, ZCCHC14, ZFHX4, ZFP36L2, ZFPM2, ZIC1, ZIC4, ZNF276, ZNF462, ZNF570, ZNF580, ZNF597
Column: 40478_2025_2173_MOESM10_ESM.xlsx-Overlap-all-samples-Unnamed_12

Genes (732): ACAA1, ACTA1, ACTG1, ADAMTS1, ADAMTS15, ADAMTS20, ADAMTS5, ADCY8, ADCY9, ADCYAP1, ADGRA2, ADGRL1, ADM, ADRA1A, ADRA2A, ADRA2B, ADRB1, AGAP2, AHDC1, AHNAK, AJAP1, AJM1, ALCAM, ALDH1A2, ALDH1A3, ALKAL2, ALX4, AMZ1, ANKRD18A, ANKRD27, ANKRD33B, ANKRD63, ANXA2R, AP5B1, ARHGDIA, ARHGEF17, ARHGEF40, ASCL2, ASTN2, ATP10A, ATP8B1, AVP, BAHCC1, BAIAP3, BARHL2, BARX1, BASP1, BCL2L11, BEND4, BHLHE23, BIN1, BMP2, BNC1, BRINP1, BRSK2, C1QL1, C1QL2, CA10, CACNA1G, CACNA1H, CADPS, CALN1, CAMK2N1, CAVIN1, CBLN1, CBLN2, CBLN4, CBX4, CBX8, CCDC85C, CCND2, CCNO, CD151, CDH11, CDH2, CDH3, CDH4, CDH8, CDHR5, CDK5R2, CDX2, CEBPA, CELSR1, CELSR3, CENPB, CFAP276, CFAP99, CHAT, CHL1, CHRD, CHRM2, CHRM3, CHSY3, CIDEA, CLDN6, CLDN7, CLIC6, CLUH, CNIH3, CNTFR, CNTN4, COBL, COL18A1, COL24A1, COL9A2, COMP, CORO6, CPEB2, CPNE7, CPT1C, CRACR2B, CRIM1, CRLF1, CRYBG1, CSMD1, CSMD2, CTDSP1, CXCL12, CXXC5, CYP1B1, CYP26A1, CYP26B1, CYP26C1, CYP27B1, DACH1, DBX1, DCHS2, DDN, DHRS3, DIO3, DLL1, DLL4, DLX1, DLX2, DLX3, DLX5, DLX6, DMRT1, DMRT2, DMRT3, DMRTA2, DNAJC22, DNASE1L2, DOK1, DPP10, DPP6, DPP7, DPYSL2, DPYSL4, DPYSL5, DRAXIN, DSC3, DUS1L, DUSP4, DUSP8, DVL1, EBF1, EBF4, ECEL1, EEF1D, EFNA3, EFNB2, EGR2, EGR3, EGR4, EIF4E3, ELAVL2, EMILIN3, EMX1, EN1, EN2, EOMES, EPAS1, EPB41L3, EPB41L4A, EPHA4, EPHA6, EPHA7, EPS8L2, ESRP1, EVA1B, EVX2, EYA4, FADS1, FADS2, FAM110C, FAM181B, FAM43A, FASN, FBLN7, FBN2, FBXL16, FERD3L, FEZF1, FEZF2, FGF12, FGF19, FGF3, FGFR3, FGFRL1, FLI1, FLRT2, FLT1, FOSL1, FOXA1, FOXA2, FOXB1, FOXB2, FOXC1, FOXC2, FOXD3, FOXD4L1, FOXE1, FOXF1, FOXF2, FOXG1, FOXI2, FOXL1, FOXL2, FOXL2NB, FOXP2, FRAT1, FZD10, FZD2, FZD5, FZD8, G3BP1, GABRA5, GABRB2, GAD2, GAL, GALNT17, GALR1, GALR2, GAS7, GATA2, GATA3, GATA5, GATA6, GBX2, GDF6, GDF7, GFI1, GFRA1, GFRA2, GGN, GHR, GLI3, GOLPH3, GPR135, GPR146, GPR27, GPR6, GPRC5C, GREM1, GRIK3, GRIN2A, GRIN2B, GRIN2C, GRIN3A, GRM7, GSC2, GSX1, GSX2, H2AC16, HAND1, HAND2, HAS2, HCN1, HCN2, HCN4, HELT, HES4, HES5, HHEX, HHIP, HIC1, HLF, HMGA1, HMX1, HMX2, HMX3, HNF1B, HNRNPF, HOXA1, HOXA11, HOXA2, HOXA4, HOXA5, HOXA9, HOXB4, HOXB5, HOXB7, HOXC10, HOXC5, HOXD1, HOXD12, HOXD13, HOXD3, HOXD4, HOXD8, HOXD9, HRAS, HS3ST1, HS3ST3A1, HS3ST3B1, HS3ST4, HSF4, HSPA2, HSPB6, HTR1A, ICAM1, ICOSLG, IGF2, IGF2BP1, IGF2BP2, IGF2BP3, IGFBP3, IHH, IL11, INHBB, INSM2, IRF4, IRX1, IRX2, IRX3, IRX4, IRX5, ISL2, ISM1, ITPRIPL2, JAG2, JMJD8, JUNB, KAZALD1, KCNA1, KCNB1, KCNC3, KCNC4, KCNG3, KCNH3, KCNJ3, KCNK12, KCNK13, KCNK4, KCNK9, KCNN2, KCNQ4, KCTD1, KCTD11, KCTD15, KCTD8, KDM2A, KDM2B, KHDRBS3, KIAA1217, KL, KLF3, KLF4, KMT2B, KREMEN1, LAMA5, LARGE2, LBH, LBX1, LBX2, LHX1, LHX5, LHX6, LHX9, LIMD2, LINGO2, LMF1, LMTK1, LMX1A, LMX1B, LOXL1, LRATD2, LRFN5, LRRC1, LRRC4, LRRC56, LRRN1, LRRTM1, LSR, LTK, MAD2L2, MADCAM1, MAFA, MAFB, MAGI2, MAN1B1, MAPK11, MAPK8IP2, MDFI, MED16, MEIS1, MELTF, MEOX2, MEX3B, MGA, MKX, MLNR, MMD2, MMP25, MNX1, MOB3A, MOCOS, MOV10L1, MSC, MTA3, MYC, MYD88, MYO10, MYO15B, MYO1C, MYOD1, MYRIP, NAGS, NALF1, NBL1, NCR3LG1, NDNF, NDRG2, NECTIN3, NEFH, NEFL, NEFM, NETO1, NEUROG2, NEUROG3, NGFR, NKAIN4, NKX2-1, NKX2-2, NKX2-3, NKX2-4, NKX2-5, NKX2-6, NKX2-8, NKX3-2, NKX6-1, NKX6-2, NOL4, NOTCH1, NOTUM, NPAS2, NPBWR1, NPM2, NPNT, NPR3, NPTX1, NPTX2, NPY, NR1H2, NR2F2, NR2F6, NR5A1, NR5A2, NRG3, NRN1, NSD1, NTF3, NTM, NTN1, NTRK1, NTRK3, NWD2, NXNL2, NXPH1, OLIG2, OLIG3, ONECUT1, ONECUT2, ONECUT3, OTP, OTX2, OVOL1, OVOL2, PANX2, PAWR, PAX1, PAX2, PAX3, PAX6, PAX7, PAX9, PCDH17, PCDH7, PCDH8, PCSK1, PCSK2, PCSK5, PDE10A, PDGFA, PDGFRA, PDX1, PEAR1, PENK, PFKP, PFN1, PGAP6, PGGHG, PHOX2A, PHOX2B, PHPT1, PHYHIPL, PIEZO2, PITX2, PIWIL1, PLCB4, PLPPR1, PLXDC2, PLXNC1, PLXND1, PNMA2, PODN, POU3F1, POU3F3, POU4F1, POU4F2, POU4F3, PPARGC1B, PPM1N, PPP1R3G, PRDM12, PRDM14, PRDM16, PRDM8, PRKCB, PRKCZ, PRLHR, PROB1, PRR18, PRR35, PRRX2, PTF1A, PTGER4, PTPN3, PTPRN2, PTTG1IP, PWWP2B, PXDC1, PXDN, PYY, RAI1, RASD1, RASEF, RASGRP2, RASSF10, RAX, RBFOX1, RBMXL2, RCN1, RCOR2, RFPL2, RFX4, RGL3, RGMA, RGPD8, RGS20, RGS9BP, RHBDL1, RHEB, RIMBP2, RIMS2, RIPK4, RIPOR1, RIPPLY3, ROR2, RPP25, RSPO2, RSPO3, RTN2, RTN4RL1, RUNX1, RUNX2, RUNX3, SALL1, SALL3, SCARF2, SCGB3A1, SCRIB, SECTM1, SEL1L2, SEMA5A, SETBP1, SFMBT2, SHH, SHISA2, SHISA8, SHISA9, SIM1, SIM2, SIX1, SIX2, SIX3, SIX4, SIX6, SKOR2, SLC16A11, SLC16A3, SLC16A8, SLC18A3, SLC30A3, SLC32A1, SLC35D3, SLC38A1, SLC4A11, SLC6A3, SLC9A3, SLIT2, SLIT3, SLITRK3, SNAP25, SNTG2, SOCS1, SORBS3, SORCS3, SOWAHB, SOWAHC, SOX1, SOX10, SOX11, SOX14, SOX17, SOX18, SOX21, SOX7, SOX8, SP5, SP8, SPHK1, SPHKAP, SPOCK2, SPRY4, SRRM4, SSBP2, ST3GAL1, ST6GAL2, ST8SIA3, STAC2, STK3, SV2C, SYNGR3, SYT10, SYT6, TBKBP1, TBR1, TBX1, TBX18, TBX2, TBX20, TBX3, TBX4, TBXT, TCERG1L, TCF24, TENM4, TENT5A, TFAP2A, TFAP2B, TFAP2C, TGFBR3L, THBD, TIGD5, TLE1, TLE4, TLX2, TLX3, TMC6, TMEFF2, TMEM121B, TMEM132C, TMEM132D, TMEM132E, TMEM167B, TMEM176A, TMEM176B, TMEM200B, TMEM233, TMEM238, TMTC1, TMTC2, TP73, TRABD, TRH, TRHDE, TRIL, TRIM47, TRIM67, TSPEAR, TWIST1, TWIST2, TYMP, UAP1L1, UNC5D, UNCX, UST, UTF1, VAX1, VENTX, VGF, VLDLR, VSNL1, VSTM2B, VSX1, VSX2, VWC2, WDR97, WNT1, WNT11, WNT2, WNT3A, WNT6, WNT7B, XKR4, XYLT1, ZAR1, ZFP36L2, ZFPM2, ZIC1, ZIC2, ZIC4, ZMYM2, ZMYM5, ZNF423, ZNF516, ZNF570, ZNF580, ZNF703, ZNF710
Column: 40478_2025_2173_MOESM10_ESM.xlsx-Overlap-all-samples-Unnamed_17

Genes (479): A2M, ABCA7, ABCC3, ABRACL, ACSBG1, ADAD2, ADAM11, ADAM33, ADAMTS15, ADAMTS16, ADAMTSL4, ADAMTSL5, ADGRE1, AHR, AIG1, AKR1C1, AKR1C2, AKR1C3, ALDH3A1, ALPL, ANGPT2, ANKRD1, ANKRD24, ANKRD6, ANO1, APOL3, ARAP3, ARHGAP4, ARID5B, ARMH1, ATP10D, ATP1B2, ATP2A3, AXL, AZIN2, BAIAP3, BASP1, BEST1, BMP6, BST2, C14orf39, C1QTNF6, C1S, C2, C3orf70, C8G, CA6, CACNA1E, CACNA1G, CAMK2N1, CAMSAP3, CAP2, CAPN12, CARD11, CATSPERG, CCDC154, CCDC69, CCN1, CCN2, CCN3, CD24, CD248, CD40, CD55, CD74, CDCP1, CDH15, CDH2, CDH23, CDH3, CDKN1C, CDKN2A, CDKN2B, CEACAM1, CELF3, CELF5, CELF6, CELSR1, CES1, CFAP43, CFD, CFH, CFHR1, CHGB, CHRNA9, CHST6, CITED4, CLGN, CLIP4, COL16A1, COL1A1, COL1A2, COL20A1, COL4A5, COL5A3, COL6A3, COL9A2, COMP, COX6B2, CPE, CPNE7, CPXM1, CRACR2B, CREB3L3, CRISPLD1, CRYAB, CRYBA4, CTHRC1, CTSO, CTSZ, CXADR, CYP4F11, CYP4F3, DAZL, DCAF4L1, DCAF4L2, DES, DHRS2, DNAH10, DPPA4, DRC12, DRC4, DSEL, DYDC2, EBI3, EBLN1, EFHD1, EFNA2, EHBP1L1, EID3, ELAVL3, ELL2, EMILIN1, ENDOD1, ENPP4, ENTPD8, EPAS1, EPS8L2, ERBB3, EVPL, EXD2, EZHIP, F2RL1, F2RL2, FADS3, FAM9C, FBXO2, FGFR4, FHAD1, FIBCD1, FMR1NB, FOXRED2, FSIP2, FUCA1, FXYD7, GABARAPL1, GAL3ST1, GAMT, GARIN5A, GDF15, GFPT2, GFRA2, GGT1, GIPR, GJA1, GLIPR1, GLRX, GMPR, GNG7, GOLGA7B, GPAT2, GPC4, GPRC5B, GRID1, GSTO1, GTSF1, GZMM, H1-2, H4C8, HBA2, HEPH, HFE, HLA-A, HLA-B, HLA-DPA1, HLA-DRB1, HMOX1, HR, HS3ST6, HSPA2, HSPB8, ICAM1, IFI16, IFI27, IFI30, IFI35, IFI6, IFIH1, IGLON5, IL13RA2, IL17RD, IL18, IL32, INPP5J, IRF7, ITGA7, ITGBL1, JAKMIP3, KCNH2, KCNN1, KDELR3, KHDC1L, KIAA1755, KIF1A, KIF21B, KISS1R, KLHL5, KREMEN2, KRT16, KRT18, KRT8, L1TD1, LAPTM5, LGALS3BP, LGALS7, LGALS7B, LIMS2, LMF1, LMTK3, LRCH2, LTBR, LYNX1, LYPD5, MAEL, MAF, MAGEA4, MAGEB2, MAGEC2, MALL, MAN1A1, MAOA, MAPK15, MAPT, MAST1, MBD3L2, MBD3L3, MBD3L4, MBD3L5, MCAM, MCF2L, MEGF6, MELTF, MFAP2, MICA, MLLT3, MMP14, MMP15, MMP2, MSN, MSRB3, MT1X, MUC15, MUC16, MUC20, MXRA8, MYEOV, MYL9, MYO15B, MYO18B, MYO1F, MYO5B, MYO6, NACAD, NATD1, NCAM1, NCAN, NCF4, NDRG1, NECTIN4, NEO1, NFASC, NFE2L3, NGFR, NLRP1, NMNAT2, NMRK1, NOXA1, NPAS1, NR5A1, NSD1, NSG1, NTNG2, NXF3, OBSCN, OCIAD2, OGFRL1, OLFM2, OLFML2A, OLIG2, OSGIN1, P4HA3, PAGE2, PAGE2B, PAGE5, PANX2, PAQR5, PARP8, PCDH18, PCDHA1, PCDHB16, PCDHB7, PCSK1N, PDE4C, PDGFRB, PDIA2, PERP, PGF, PGPEP1, PHLDA3, PHOSPHO1, PIANP, PIK3CD, PILRA, PINK1, PKP1, PLAC1, PLD6, PLEKHG4, PLEKHH1, PLIN4, PLOD1, PLPPR3, PLVAP, PLXDC1, PMEL, PMEPA1, PNMA2, PNPLA7, PODXL, POU3F3, PPP1R1B, PPP3CA, PREX1, PRKCG, PRND, PRR36, PSD, PTPN5, QRICH2, RAB34, RAB3B, RBMS1, RFPL4A, RFPL4AL1, RFPL4B, RGS16, RHBDF2, RIPPLY3, RTBDN, RUNX1T1, S100A11, SATB1, SAXO5, SCN1B, SEL1L3, SEMA3G, SERINC2, SERPINA3, SERPINA5, SERPINE1, SERPINE2, SERPINF2, SERPING1, SFXN3, SH2D3C, SH3BP1, SHANK1, SHF, SIGIRR, SIX3, SLC17A9, SLC18B1, SLC22A31, SLC25A27, SLC34A3, SLC38A1, SLC38A5, SLC39A4, SLC45A1, SLC7A10, SLC7A7, SLC7A8, SLC8A2, SLFN12, SLFN5, SLIT2, SMIM17, SOD3, SOX13, SPEG, SPN, SPON2, SPTBN4, SPTBN5, SQOR, SRGN, SRPX, SSC4D, SSX1, SSX3, STAC2, STAG3, STC1, STEAP1, STING1, STXBP2, SULT1A1, SULT2B1, SV2A, SYCE1, SYNGR1, SYT1, SYT3, TAGLN2, TCN1, TENT5B, TEX19, TFPI2, TGFBR3, TGM2, TIE1, TINCR, TJP3, TLR9, TMC6, TMEM119, TMEM130, TMEM132B, TMEM151A, TMEM63C, TMEM74B, TMEM86A, TMPRSS9, TNFAIP2, TNFRSF10D, TNFRSF1B, TNFRSF21, TNNI1, TP53I11, TPPP3, TRIM43, TRIM43B, TRIM49C, TRNP1, TSPAN15, TSPAN33, TSPAN7, TSPY1, TSPY2, TSPY8, TUBA3D, TUBA3E, TUBB4A, UNC93B1, USHBP1, VCAN, VCX, VCX3A, VCX3B, VSTM2L, VWA5A, VWA5B2, WNT11, ZAP70, ZC2HC1A, ZCCHC24, ZDHHC19, ZNF208, ZNF516
Column: 40478_2025_2173_MOESM11_ESM.xlsx-CHLA02_C2_GSEA-Unnamed_1

Genes (199): ABCA1, ACHE, ADAM19, ADAM33, ADAMTS4, ADAMTS6, ALDH3A1, APOLD1, ARHGAP27, ARHGAP4, ASS1, ATP2A3, AVIL, BCAN, BCL6B, C2, C8orf48, CACNA1A, CACNA1E, CAVIN2, CCDC88B, CCN2, CD24, CDK18, CDKN2A, CEL, CELF6, CHADL, CHI3L1, CHST6, CILP2, CLEC11A, COL16A1, COL1A1, COL3A1, COL5A2, COL9A2, COL9A3, COTL1, COXFA4L2, CPS1, CRABP2, CRIP1, CRYAB, CSF3R, CX3CL1, CYBA, CYP4F12, DENND2A, DPEP1, DSEL, ECM1, EFNB2, ELK3, EMILIN1, ENC1, ENG, EPPK1, EPS8L2, ESPNL, FBLN2, FIBCD1, FOSL1, FOXJ1, GALNT3, GBX2, GDF15, GJA1, GPAT2, GRIN2C, GRIP2, HECTD2, HGFAC, HLA-DMA, HSPB6, IFFO2, IFI27, IFI44L, IL13RA2, INPP1, IQCK, IRF7, ITGA10, ITIH4, KCP, KDELR3, LGALS3, LGALS3BP, LIF, LRRC4, MAEL, MDGA1, MEOX1, MFAP2, MMP14, MMP17, MOK, MSLN, MT2A, MXRA8, MYL9, MYO1B, NAALADL1, NCAN, NECTIN4, NEFM, NPR1, NPW, NRP1, NT5E, NUPR1, NXT2, OLFM3, OLFML3, OPLAH, OSGIN1, PAGE2B, PCDH20, PCDH7, PCDHB7, PDE4C, PERP, PGF, PHLDA2, PLAT, PLAU, PLEKHB1, PLEKHG5, PMEL, PNCK, PPL, PRAME, PRNP, PROCR, PRRX2, PRSS12, PTPRH, PXDC1, QPRT, QRICH2, RUBCNL, S100A6, S100B, SCG5, SCN1A, SCRG1, SCX, SELENBP1, SEMA3B, SERPINE1, SFN, SFRP4, SGK1, SLC15A3, SLC16A3, SLC25A34, SLC35F2, SLC51A, SLC7A11, SLC7A8, SLITRK3, SOCS1, SOST, SPARC, SPATS2L, SPMIP1, SPOCK3, SPP1, SRC, SSH3, SSX1, ST8SIA4, STAP2, SULF2, SULT1A1, SUSD2, SYT1, SYTL1, TBXA2R, TCIRG1, TESC, TGFA, TIMP1, TMC6, TNFRSF14, TNNC1, TPM2, TRIO, TSNAXIP1, UNC5B, UNC93B1, VCX, VCX2, VCX3A, VCX3B, VILL, VSTM2L, XAF1, ZNF300
Column: 40478_2025_2173_MOESM11_ESM.xlsx-CHLA05_C2_GSEA-Unnamed_1

Genes (358): ABCA7, ABCC2, ACAP3, ACHE, ACSL6, ACTN3, ADAM32, ADAM33, ADAMTS10, ADCY5, ADGRB1, AK1, AKR1C2, ALOX15B, AP3B2, APOC1, APOE, ARID3A, ARID5A, ARTN, ASGR1, ATAD3B, ATF5, ATG9B, ATP2A1, ATP2A3, AXL, BASP1, BCAS1, BCAT1, BICDL1, BICDL2, BST2, C19orf18, C1S, C2orf66, C3orf62, C5AR1, CABP7, CACNA1E, CACNG6, CALB1, CALY, CAPN12, CCDC80, CCL26, CCNA1, CCND1, CCND3, CD109, CD44, CD68, CD70, CD74, CDC25B, CDC42BPG, CDC42EP5, CDH3, CDKN2A, CEACAM19, CEBPD, CENATAC, CENPT, CEP55, CFAP184, CFAP53, CHEK2, CHRNA9, CLDN6, CLDN7, CNTFR, COL27A1, COL9A2, CORO6, COTL1, COX17, COXFA4L2, CPED1, CPM, CPNE9, CPS1, CRABP2, CREB3L3, CREM, CRIP1, CROCC, CSRNP1, CTSC, CYBA, DENND2A, DNAI3, DOK3, DQX1, DUSP1, DUSP6, ECHDC2, ECM1, EDN2, EEF1A2, ELFN1, EMP1, EPHA2, EPPK1, EPS8L2, ESPN, ETV4, EXTL1, F10, FBLIM1, FGF11, FGFR3, FILIP1L, FSCN1, GADD45G, GALR2, GARIN1A, GBX2, GDF15, GGT1, GGT5, GLI4, GLUL, GPR35, GPRC5B, GRIN2D, GRIP2, GRK4, GTF3C6, H1-2, H2BC4, H2BC8, HBA1, HBA2, HIF3A, HLA-DMA, HMMR, HMOX1, HPX, HSPA12A, HYAL1, HYAL3, ICAM1, IER5L, IFFO1, IFITM1, IFITM2, IFITM3, IGFBP3, IL17B, IL17RC, INPP5D, IPO13, ITGAX, ITIH4, JPH3, KANK2, KCND1, KCNK6, KCNN4, KCNQ2, KCP, KHDC1L, KIF1A, KIFC3, KRT18, KRT8, LAG3, LAMC1, LAMC3, LGALS3, LGALS3BP, LIMD2, LIMS2, LINGO1, LOXL4, LRRC4B, LYG1, MAP4K2, MBD3L2, MBD3L3, MBD3L4, MBD3L5, MFSD12, MICALL2, MIDN, MMAA, MOSPD1, MRC1, MRC2, MROH2A, MUC1, MUC20, MYH14, MYH3, MYL2, NABP1, NCAN, NEK10, NEK6, NES, NID1, NLRP1, NME1, NMRK1, NNAT, NPAS2, NPR1, NPTX1, NQO1, NR5A1, OLFML3, OSCAR, OTOA, OXER1, PABPC1L, PAPPA, PARP10, PERP, PFDN6, PGAM2, PGAP6, PGF, PIK3R3, PITRM1, PKD1L2, PKD2L1, PLA2G4D, PLAU, PLAUR, PLEKHA4, PLEKHF1, PLEKHG4, PLOD1, PLTP, PLXDC1, PNCK, PNP, POLR1A, PPM1H, PPM1J, PRAMEF4, PRAMEF5, PRAMEF6, PRAP1, PROCR, PRR22, PRSS2, PRSS22, PTGDS, PTH1R, PTPRM, PTPRU, PTRH1, PUS1, QRICH2, QTRT1, RAB17, RBPMS2, RCN3, RILPL1, RIN3, RINL, RIPPLY3, ROBO1, RPGR, RTBDN, S100A1, S100A2, S100A3, S100A9, SAMD11, SAT1, SBK3, SCARF1, SCN7A, SECTM1, SEMA3F, SERINC2, SESN3, SH3PXD2A, SIPA1, SLC16A3, SLC27A4, SLC2A3, SLC2A6, SLC35F4, SLC38A5, SLC43A2, SLC4A11, SLC52A1, SLC5A5, SLC6A8, SLC7A5, SLC9A1, SMOX, SMTN, SNAI2, SNX8, SP140L, SPHK1, SPINT1, SPINT2, SPMIP1, SPMIP3, SPSB2, SRA1, SSC5D, STC2, STEAP3, STING1, SULF2, SUSD2, SUSD3, SYT5, SYTL1, TACC2, TCHH, TCIRG1, TEX19, THOC5, TIMP1, TLE3, TMC4, TMEM198, TMEM88, TMSB4X, TNFAIP2, TNFRSF14, TNFSF9, TNNI3, TRIB1, TRIM43, TRIM43B, TRIM47, TRIM49, TRIM49B, TRIM49C, TRMT1, TSGA10, TSNAXIP1, TSPAN4, TST, UBXN11, UCP2, ULBP2, UNC13D, UPP1, VAMP8, VGF, WNK2, WNT2B, XG, ZG16B, ZNF276, ZNF296, ZNF385A, ZNF79, ZRSR2
Column: 40478_2025_2173_MOESM11_ESM.xlsx-CHLA06_C2_GSEA-Unnamed_1

Genes (440): ABCA9, ABLIM1, ADAM19, ADAM33, ALPG, ALPL, ALPP, ALS2CL, ANK1, ANKRD65, ANO9, ANTXR1, ARHGEF10L, ARL4C, ARMH1, ARTN, ATF3, ATF5, ATP1B1, BACE2, BAHCC1, BAMBI, BASP1, BBS9, BRDT, C1RL, C2, C3, CA2, CABLES1, CACNG7, CAPG, CAPN11, CAPN12, CARD11, CARD9, CBFA2T3, CCN1, CCN2, CCNA1, CD24, CD248, CD74, CD9, CDC42EP1, CDH1, CDH15, CDH3, CDKN1A, CDKN1C, CDKN2A, CEL, CELA3A, CELA3B, CELF6, CEMIP2, CEND1, CGN, CHAC1, CHGA, CHRD, CHRNA1, CHRND, CHST11, CHST15, CHST2, CIBAR2, CITED4, CLDN4, CLDN7, CNKSR1, COL16A1, COL1A1, COL1A2, COL2A1, COL5A3, COL9A2, COL9A3, COLEC11, COX6B2, CPA5, CREB3L1, CRIP1, CRISPLD2, CRYBA4, CSF1, CSPG4, CT45A1, CT45A10, CTSV, CTSZ, CX3CL1, CXXC5, CYBA, CYGB, CYP2W1, DCLK1, DDX43, DENND2D, DHRS2, DLGAP3, DSP, DTX2, DUSP13B, DUSP5, EBI3, ECEL1, ECM1, EDN2, EEF1A2, EFNA2, EFNB1, EGLN3, EHBP1L1, ELANE, ELK3, ENG, ENTPD2, EPHB2, EPHB3, EPPK1, EPS8L2, ERRFI1, ERVH48-1, ESRP1, ETS2, EVA1B, EVPL, EXOC3L4, EZHIP, F10, F3, FAM114A1, FAM89A, FEZ1, FGF19, FHL1, FHL2, FLNC, FNDC5, FOSL1, FOXJ1, FRG2C, FRMD8, FSTL1, FXYD5, FZD1, GALNT9, GARIN1A, GAS7, GDF15, GFPT2, GJA1, GPC4, GPNMB, GPR161, GPX1, GPX7, GRK5, GSN, GZMM, H1-0, H3C4, H4C8, HAS3, HBA1, HBA2, HES2, HEY2, HGFAC, HIPK2, HLA-DMA, HMCN2, HMOX1, HOMER3, HPD, HPN, HSPA12A, HSPA6, HSPB1, HYAL1, ICAM1, IFFO1, IFI30, IFIH1, IL32, IL34, IL4I1, IL6R, IRAK1, ITGA10, ITGB5, JAG1, JSRP1, KCNK6, KCNN4, KCP, KDELR3, KDM4E, KHDC1L, KIF26B, KIFC3, KLF2, KLHL41, KLK10, KMO, KRT17, KRT19, LACC1, LAMC2, LCK, LEUTX, LGALS3, LGALS7, LGALS7B, LIF, LRRC32, LSP1, LTBR, MAGEA8, MAGEC2, MALL, MAOA, MBD3L2, MBD3L3, MBD3L4, MBD3L5, MCOLN3, MDFI, ME3, MFAP5, MICAL1, MISP, MMP14, MMP23B, MRC2, MT2A, MTCL1, MUC12, MUC19, MUC2, MUC20, MUC4, MXRA8, MYF5, MYF6, MYL10, MYL11, MYL9, MYOM3, NDRG4, NECTIN1, NEURL1B, NEURL2, NFASC, NGFR, NID1, NKX2-5, NLRP1, NMRK2, NNAT, NOXA1, NOXO1, NPAS2, NPL, NPR1, NPTX1, NPW, NR5A1, NRP2, NSG1, NTN5, NWD1, NYX, OLFML3, OPTC, OSCAR, OSGIN1, PAGE2, PAGE2B, PAGE5, PANO1, PAPLN, PARP10, PAX8, PCDHB14, PDE4C, PDGFA, PDIA2, PDLIM1, PERP, PGF, PHLDA2, PHLDB1, PIK3R3, PKP3, PLA2G4C, PLA2G4D, PLCG2, PLEKHB1, PLIN4, PLK2, PLLP, PLPP2, PNP, PPP1R14A, PRAMEF11, PRAMEF12, PRAMEF15, PRAMEF4, PRAMEF5, PRAMEF6, PRAMEF7, PRAMEF8, PRKACG, PROCR, PRR22, PRR5, PRRX2, PRSS36, PTGES, PTGIR, PTGIS, PTGR3, PTPRH, PURA, PYGM, QRICH2, RAB17, RAI14, RAPGEF3, RASGEF1A, RASGRP2, RBP1, RBP7, RELB, RFPL2, RFPL4A, RFPL4AL1, RFPL4B, RGL3, RGS16, RHOD, RPP25, RYR1, S100A3, SACK1E, SAT1, SCARF1, SCD5, SEMA6A, SERPINE1, SERPINE2, SERPING1, SFN, SFRP5, SGK1, SH3BP4, SHISA2, SIGIRR, SLAIN1, SLC12A3, SLC16A2, SLC16A3, SLC17A9, SLC25A45, SLC34A2, SLC38A5, SLC6A8, SLC7A7, SMOX, SNAI1, SOX13, SOX15, SOX4, SPARC, SPATS2L, SPN, SPNS2, SPOCK2, SPTBN5, SRPK3, SRRM3, SSC4D, SSX3, ST6GAL1, STING1, STK31, SULF2, SULT1A1, SUSD2, SYNPO, SYT12, SYT7, TAC3, TCEA3, TCIRG1, TFAP2C, TGFA, TGFB1, TGM2, THBS1, TIMP1, TIMP3, TMEM190, TMEM54, TMEM88, TNFRSF14, TNNC1, TNNC2, TNNI2, TNNT2, TPD52L1, TPRX1, TRIM43, TRIM43B, TRIM48, TRIM49, TRIM49B, TRIM49C, TRIM50, TRIM64B, TRIML2, TRPM2, TRPV4, TSPAN1, TSPO, TUBB4A, TXNRD1, TYROBP, UNC13D, UPK3B, VCX, VCX2, VCX3A, VCX3B, ZNF296, ZNF703, ZSCAN4, ZSCAN5B
Column: 40478_2025_2173_MOESM11_ESM.xlsx-CHLA266_C2_GSEA-Unnamed_1

Paper: PMC12821819 (part 6 of 6)
